Paper: PMC2785775
Gene lists read by software from the paper's tables and supplementary files (Rummagene). Names were converted to human gene symbols, whatever the organism studied; row order is not kept.

Column: 1423-0127-16-103.nxml--Proteins
Caption: a configuration that is appropriate for binding canonical translation factors, and ultimately ribosomes (Table **2**)  Cellular proteins involved in picornaviral IRES-mediated translationPTBnPTBPCBP1PCBP2UnrLaITAF45hnRNP A1Nucleolin/C23DRBP 76: NF45 heterodimerGAPDHFBP2PABP
Genes (9): FBP2, GAPDH, PA2G4, PABPC1, PCBP1, PCBP2, PTBP1, PTBP2, SSB
